Paper: PMC9352325
Gene lists read by software from the paper's tables and supplementary files (Rummagene). Names were converted to human gene symbols, whatever the organism studied; row order is not kept.

Column: ao2c01568.nxml--core_no
Caption: an injected FeCl3 solution. The petrophysical properties of the core samples are reported in **Table 3**  Properties of Rock SamplesIL-1IL-2IL-3IL-4IL-5IL-6IL-7IL-8IL-9IL-10
Genes (9): IL10, IL1B, IL2, IL3, IL4, IL5, IL6, IL7, IL9
